Paper: PMC8323949 (part 2 of 9)
Gene lists read by software from the paper's tables and supplementary files (Rummagene). Names were converted to human gene symbols, whatever the organism studied; row order is not kept.

Column: pcbi.1009228.s009.xlsx-OV_ALL_3066-X2; pcbi.1009228.s009.xlsx-X2-Unnamed_0
Genes (328): HLA-E, ODC1, SELPLG, PTPRC, RPL27A, PRKCH, EML4, TNFAIP8, NIBAN1, JPT1, FYB1, RPS20, ARHGAP15, GLIPR1, DEDD2, CD247, RGS1, GBP5, UBB, KAT2B, CDC14A, TPT1, FAM107B, ICAM3, BAZ1A, IL7R, UBA52, BRD2, NLRC5, RPSA, DUSP4, EVL, PARP8, PRMT9, RPL13A, KLRB1, RIPOR2, ARHGAP45, IL2RB, IFNG, CCL4, STK17A, GPR171, LSP1, COTL1, FAU, DDX5, NKG7, AMD1, RGCC, PRDM1, CD3D, LCP2, CD8A, RPL11, RGS2, BTG1, SH3KBP1, RPL9, YWHAB, SELENOK, CD52, EIF5, LEPROTL1, AKNA, LCP1, CCL5, XCL1, PPP1R16B, NR4A2, GTF2B, BIN2, SLAMF6, GPR183, H3-3B, RPL13, RPS14, CYTIP, CD6, DOCK8, H2AZ1, NFKBIA, ARHGAP9, RASAL3, ERAP2, SH2D2A, RPS12, MDFIC, GNLY, ALOX5AP, RHOH, CD96, ICOS, RPL23A, FYN, GZMK, FLI1, TBC1D10C, TIGIT, RPS7, HMGB2, TUBA4A, BTN3A1, CLEC2D, GCH1, CD69, LRRC8C, BCAS2, GNG2, TCF7, RASA2, DNAJB9, SLC38A2, RPS27A, ELF1, HSPH1, WIPF1, HSP90AA1, BCL11B, TSPYL2, TAGAP, ANXA1, DNAJA1, CD37, RUNX3, PFKFB3, SELL, RASGRP1, ANKRD12, IDS, CTLA4, RPS2, DUSP16, EMB, CASP8, SMAP2, INPP5D, DGKA, YWHAZ, FNBP1, TNFRSF1B, DOCK10, IQGAP2, ZC3HAV1, RUNX2, RORA, IL10RA, SOCS1, RPS28, PLEKHA2, FXYD5, CRIP1, HLA-C, ACAP1, MBNL1, BIRC3, PAG1, RASSF5, KPNA2, B2M, ZFP36L2, CD44, PFN1, CD7, EVI2B, SAP18, ITK, SLC2A3, CALM1, LCK, CLK1, RPL28, CD5, PCNA, SPOCK2, XCL2, PIK3R1, IL32, EIF1, HCLS1, SLC38A1, PIM2, GZMA, IKZF3, PPP2R5C, RPS25, PTGER4, BATF, KLF6, THEMIS, PIP4K2A, SOD1, IER5, LAPTM5, CYFIP2, RPLP2, STK4, SERPINB9, ADGRE5, SH2D1A, DNAJB1, ARHGDIB, ISG20, EIF4G2, LPXN, CFL1, PTPN22, RAP1A, REL, CBLB, SH3BGRL3, GMFG, SMCHD1, RPL10, ITGAL, CD2, NR4A3, CST7, RAB27A, RAPGEF6, ITGA4, RPS16, HLA-F, ARID5A, ANKRD44, SRSF3, EVI2A, SEPTIN6, CD53, TXNIP, KCNA3, OAZ1, ETS1, ZNF331, RNF125, MAF, STAT4, CYLD, GATA3, TNF, ITM2A, UBC, S100A4, FKBP5, HSPA8, HLA-B, SARAF, SRSF7, CDC42SE2, LDHA, RPL19, RPL27, LTB, CELF2, RNF139, CNOT6L, ATP1B3, DDX3X, CDKN1B, CCNH, DUSP2, TNFAIP3, TENT5C, DEF6, RAC2, RPS29, CD3E, YPEL5, RPL26, NPM1, HCST, SLC7A5, RPS3, CCSER2, FOXO1, SAMSN1, SMAD7, ARAP2, IL2RG, EIF4A3, CTSW, CXCR4, PDE7A, CDR2, SC5D, IFITM1, RPS15, STK17B, CCND2, HLA-A, TMSB4X, PIK3IP1, SRGN, IKZF1, KLF2, CCR7, PNRC1, MYLIP, PTPRCAP, SEMA4D, PNP, PDE4D, IPCEF1, ID2, HECA, EHD1, TMSB10, APOBEC3G, TNFSF8, RPS27, LIMD2, CREM, SIRT1, NFATC2, CD48, IDI1, CD27, TSC22D3, SLA, RPL30, WNK1, PDE4B, PABPC1, RPLP1, SYTL3, FCMR, LEF1, PREX1

Column: pcbi.1009228.s009.xlsx-OV_ALL_3066-X3; pcbi.1009228.s009.xlsx-X3-Unnamed_0
Genes (81): PTPRCAP, RPL11, BTG1, HLA-A, USP9X, RPL13A, UBA52, RPL30, HEXA, RPS19, RPLP2, CD3D, CD69, RPL19, RPS29, ITK, RPS27, FCMR, IKZF1, RPL3, GZMK, IL2RG, RPL23A, HLA-B, RPS11, RPL31, RPS18, FYB1, CD53, RPS14, RPL32, PFDN2, CD52, LTB, CCL5, RPS12, RPL18, LAPTM5, CST7, B2M, UBB, PAIP2, BCL11B, RPS2, FAU, CXCR4, SEPTIN7, MGAT1, IL7R, RPS6, HSPD1, RPL27, RPS20, ARHGDIB, CYTIP, SRGN, RPS15, TPT1, PRKAR1A, EIF1, RPL37, CD44, RPS3, RGS1, CD48, PTPRC, ISG20, ANXA1, ZFP36L2, RPL28, RPS16, RPL27A, RPS28, ETS1, CSDE1, RPL10, RPL13, CD2, SLC20A1, NKG7, RPLP1

Column: pcbi.1009228.s009.xlsx-OV_ALL_3066-X4; pcbi.1009228.s009.xlsx-X4-Unnamed_0
Genes (826): SDCBP, AP1S2, LY86, RASSF4, CLIC1, GABARAPL1, UPP1, ARAP1, DMXL2, NINJ1, PRKCB, CD93, GLIPR1, SCIMP, QKI, CYTH1, SH2B3, RAC1, IL1RN, MPEG1, FGL2, HSPH1, BID, LPXN, PNRC1, IFNGR2, OTUD1, CLEC7A, ATP6V0E1, ZNF331, TNFAIP3, GADD45B, DOCK2, DENND5A, RPA2, CPEB4, CTSD, MYO5A, MFSD12, PIK3AP1, LPCAT2, RNF213, PTPN1, ICAM4, RAB31, DENND4B, CHKA, PER1, PLK3, CLEC4A, SLC15A3, LTC4S, CTSB, KCNAB2, CXCL16, FUOM, COTL1, LILRB1, DAPK1, CLEC2B, NANS, NR4A2, DDX60L, NFKBIE, ZYX, SCAMP2, TENT2, GBP2, RGS1, CORO1A, CD300A, C9orf72, GPR132, VEGFA, ARHGDIB, ANXA5, FCGBP, SIGLEC1, NUDT16, GDI2, FCGR3A, PLXND1, TAOK3, INPP5D, DHRS7, MNDA, MEF2A, PIM3, LGALS2, LIPA, ARPC5, PNPLA8, CARD9, SFT2D1, HIF1A, ARPC3, STAB1, STX7, EGR2, RELT, NCF2, TMEM176B, CNEP1R1, WAS, CLEC10A, HLA-C, CCL3, SLC8B1, RHOG, CX3CR1, MYO1G, AP1B1, TCN2, HERPUD1, CXCL8, CKLF, PTGS2, ABL2, ANKRD22, CACNA2D4, HLA-DQB1, GPX1, RAP1A, CD44, CCDC88A, ITGAX, CNDP2, YWHAH, SCO2, RNF144B, SLAMF7, SYNGR2, IDH2, NFKBIZ, FCGR2B, PGD, WARS1, PTK2B, STX4, GNS, RTN4, COMT, MS4A4A, NSL1, CD300LF, ARRB2, ZNF385A, HACD4, MFSD1, ATP6V1B2, MAP2K1, LDHA, CASP1, ASAH1, CD40, SKAP2, CCR1, GM2A, HLA-DPB1, MSN, CYRIB, KCTD12, APOE, BLVRA, HLA-DQB2, RIPK2, LY96, PYGL, CCL4, RALA, SERPINB1, SOD2, CAB39, NAAA, ICAM1, PLCB2, PTPRC, COXFA4L3, FMNL2, PPP1CA, SWAP70, GTF3A, CD83, PLA2G15, TLR2, ARL4C, ARSB, CXCL10, EVI2A, C5AR1, IER5, CYTH4, ARRDC2, ETF1, HLA-B, INAFM2, EREG, PPT1, IGSF6, KCTD20, MAPRE1, GSAP, ACSL3, CD300E, S100A11, ATP6V1F, ME2, SEMA4A, TCIRG1, PRDM1, PLEKHO1, DUSP1, HLA-DMA, PLEKHB2, SLC31A1, ARHGAP4, ITGB2, CD84, BCKDK, MSR1, FCGRT, ALDH2, SCPEP1, CD74, THBD, SIRPA, PSMB10, IVNS1ABP, SRGAP2, EMILIN2, C1QB, UCP2, DBI, MLX, RAB7A, IL1A, MERTK, SRA1, IRF5, NR4A3, LTA4H, CSF1R, ID2, SIGLEC10, BCL2A1, HSPA1A, ANXA2, ALCAM, EVI2B, RBPJ, TTYH3, CALHM6, VSIG4, SSR3, PTGER4, ACTR3, FGD2, RNF149, GRAMD4, IL10RA, HNMT, SLCO2B1, PLXDC2, GNB1, LIMS1, PPIF, TMSB4X, REL, CXCL2, RAB32, HLA-DPA1, BRI3, MARCO, UBE2L6, STX11, HBEGF, MACROH2A1, UBL3, TNFAIP8, GRB2, ATP6V1A, DRAM2, PELI1, GPNMB, LHFPL2, LCP1, RGS19, MAP3K8, DUSP2, CBFB, HLA-DQA2, SAP30, RAPGEF1, PARL, PTPRJ, TYMP, PLXNC1, ATP2B1, HSPA6, ARHGAP27, DOCK4, FCGR1A, B2M, SFMBT2, B3GNT5, ADAM28, KLF2, AP2S1, ARPC4, BIN2, CREG1, SLC16A10, ANPEP, MPP1, VSIR, RHOA, KLHL5, VAMP8, GPX4, OSM, HLA-DRB1, ABR, ZFAND2A, CHP1, NAMPT, TNFRSF1B, SELPLG, ADM, LRRFIP1, ARHGAP30, LFNG, NPL, GCA, CLN8, TSPAN33, GNB4, HMOX1, ELMO1, TUBA1B, ATP6AP1, CYB5R4, CEBPA, HHEX, LSP1, ATP6V0B, YBX1, ADGRE5, TBXAS1, GAA, RILPL2, KLF4, LRRC25, MEF2C, DPYD, PLAUR, SLAMF8, CDKN1A, WDFY4, TOM1, MAFB, LGALS1, VAMP5, JARID2, LILRB2, IER3, GALM, FCER1A, MYO1F, LGMN, AKR1A1, ABCA1, TESK1, SERPINB9, S100A4, PREX1, GLUL, IRF8, GNG5, IRAK1, CYBB, VASH1, POLD4, PAK1, SLC31A2, NEK6, F13A1, CSTA, PSAP, TMEM176A, FMNL1, LITAF, RIT1, ITPR2, VASP, IFI30, SLC37A2, POLG2, MMP9, AVPI1, IL1B, CD53, MBD2, GRK3, ENTPD1, POU2F2, C1orf162, STK10, PEA15, HCK, ABI3, PLEKHG2, CELF2, SYK, ISG15, TALDO1, HCST, CEP170, UBD, PCBP1, CFLAR, TMSB10, APOC1, HSPA1B, MANBA, NAGA, SDS, CAP1, CTSZ, ARHGAP45, CEBPB, RB1, ANKH, CXCL3, SH3BP2, RNASE1, TAGAP, WIPF1, EFHD2, SH3BP1, ADA2, ALOX5, GPR34, NLRP3, DOCK10, HK3, NECAP2, ADORA3, UBALD2, UBE2A, SPG21, TPP1, FTL, SH3BGRL3, DNAJA4, DAZAP2, GPCPD1, BLOC1S6, FERMT3, PLSCR1, OAS1, DNM2, PPP1R18, CD4, SLC12A6, CLIC2, PTAFR, ARHGAP18, S100A9, ACSL1, TFRC, MGAT4A, HEXB, AKAP13, TET2, PTPRE, PDXK, TM6SF1, SH3KBP1, PICALM, MAP3K2, PKIB, CSF3R, SLC7A7, TREM2, CYP2S1, SNAI1, NUMB, HLA-DQA1, APBB1IP, HFE, MGAT1, ATG3, LST1, PIK3R5, PECAM1, MYO9B, HMGB2, NAV1, PMAIP1, SLC16A3, STX6, PLTP, BASP1, B4GALT1, CERS6, NFKB1, PILRA, PARVG, C1orf54, OAS3, FOLR2, RGS10, HLA-DRA, CORO1C, LAPTM5, TREM1, ATP1B3, CH25H, TPI1, PLEK, TNF, ABHD12, FPR1, PLEKHO2, AIF1, AOAH, FPR3, CTSL, TRPM2, RNASE6, DOK3, PFN1, LYN, SLC2A5, UNC93B1, GLRX, AKIRIN2, ATP8B4, GSTO1, ACTR2, THEMIS2, ZNF267, NFIL3, PTGS1, PHC2, GIMAP2, EPB41L3, SLC2A3, FES, CLEC4E, HLA-DRB5, TAPBP, CYBA, PTPRO, SH3BGRL, ATOX1, IRAK2, RASSF2, M6PR, ST8SIA4, KLF6, OLR1, LGALS9, RHBDF2, SERP1, ATP6V0C, RNH1, SAT1, IRAK3, CREBL2, PALD1, CALM3, PTPN18, CSF2RA, ACTB, PSMB9, SGK1, GPR183, FTH1, HLA-DMB, CFL1, CAPG, CD14, NAGK, RNF130, RIN3, ZFAND5, TMCC3, GRINA, CARD8, RAB20, IL13RA1, SLA, SOAT1, ACOT9, PSMA6, FXYD5, SHKBP1, S100A10, SPP1, PTPN6, PDE4A, MX2, LAMTOR2, ATP6AP2, GCLC, ADGRE2, NFKBIA, CSF2RB, HLA-A, BLNK, HLA-E, SAMSN1, SMAP2, ADAM8, PFKFB3, CD68, GUSB, TFEC, MARCKS, DSE, HCLS1, HAVCR2, APLP2, VMO1, CPVL, CTSC, RASSF5, GLA, OTULINL, RTN1, CTSA, SH3TC1, CPPED1, FCER1G, LACTB, GAB2, FCGR2A, EIF4A3, GAL3ST4, ETS2, CASP4, ITGAM, KIAA0930, CD33, LAIR1, COLGALT1, LCP2, RAP2B, STAT1, GNAQ, STK17B, RHOQ, GGA2, HLA-DOA, CAPZA1, DBNL, GIMAP1, GAPDH, RNF13, NABP1, CARD16, CST3, IMPDH1, NPC2, TNFRSF14, SNX10, OPN3, DOCK8, GLIPR2, AKR1B1, GGTA1, CCR5, C3AR1, SNX6, UBE2D1, IGFLR1, FCN1, TGFBI, CLEC5A, DRAP1, FGD4, NUP62, KLHL6, CD58, ABCA8, INSIG1, CHMP1B, EPSTI1, SMCO4, S100A8, PADI2, PLBD1, EDEM1, GPR137B, CTSS, RGS2, FKBP15, FCGR2C, GIMAP4, CSK, MXD1, AMPD2, P2RX7, OS9, JAML, IL10, NEU1, ZEB2, ADAP2, BCL3, PRNP, PLIN2, G0S2, ALOX5AP, NCF4, GNA15, OAZ1, C1QA, ARPC1B, MLKL, CPM, SQOR, CCL20, ETV6, P2RY13, LAP3, CNPY3, CCRL2, PSME2, NCKAP1L, CKS2, TPM3, CIAO2A, BLVRB, TGFBR1, IFNGR1, SPI1, NXF1, MAN2B1, APOBR, SERPINA1, NCOA4, PLAU, ADPGK, GRN, GPR84, A2M, ATP13A3, IFIT2, FYB1, TMEM170B, AXL, TAMALIN, CFD, ATP6V0D1, C2, ADCY7, MIF4GD, SLC1A3, TSPO, KYNU, SLC43A2, SLC11A1, MICAL1, P2RX4, C1QC, FGR, SRGN, ACER3, MMP19, RBM47, OGFRL1, BAG3, LILRB3, DOK2, MAP2K3, MARCHF1, GABARAP, GMFG, TNFSF13B, PYCARD, METRNL, DAB2, MYD88, MS4A6A, DNASE1L1, BNIP3L, PI4K2A, RNASET2, GRK2, CAPZB, LAT2, PSTPIP2, CSTB, GLB1, CD37, CD163, ARL8B, PPP1R15A, PABPC4, SLC43A3, IL17RA, SECTM1, TYROBP, KDM6B, SCD, CTSH, ARPC2, GNAI2, GNA13, HEXA, CD86, TNFSF12, IL18, LILRB4, MS4A7, LYZ, PRMT9, RASGEF1B, CYRIA, FBP1, LPAR6, PDE4B, EMP3, CHST11

Column: pcbi.1009228.s009.xlsx-OV_ALL_3066-X5; pcbi.1009228.s009.xlsx-X5-Unnamed_0
Genes (359): RPS18, GOLGA8A, BCKDHA, ARGLU1, DSP, CLIC5, C3, COMT, ST14, NSG1, GPX3, ALS2CL, ZFYVE27, PKP3, THSD4, HPN, GSTP1, VWA3A, CRB2, ERP27, USP53, CLU, CTSD, LY6E, TUFM, AP1M2, EPS8L1, RPS6, EPHA2, HLA-DRB5, SLC2A1, SMARCD3, FAM20C, DAAM1, VAMP8, PDZK1IP1, TSTD1, TSPO, ZNF503, BCAM, PRSS8, RPL36, SOSTDC1, RAB34, CALB2, HDAC7, SUSD2, AKAP19, ANXA3, BAIAP2, ALDOA, BACE2, RAB17, SMARCA4, VWCE, RPS21, KLK8, PTTG1IP, EIF3B, TJP2, STAP2, ALDH1A2, SLC34A2, RNASET2, EHF, POLR2I, CP, APOL1, PCBD1, SEMA3B, ZBED2, JUP, IGSF8, RPS19, VWA1, SLC44A2, TMC4, DYNC2I2, TRAM1, LDOC1, SUSD3, POLR2H, NHSL3, F11R, LEMD1, SPON1, KRT8, MUC20, RASSF7, SCARA3, RPL28, ITPR3, MUC5B, GGA3, LCN2, PFKP, NTN4, ELF3, MYRF, NPDC1, CD63, CLDN1, IP6K2, HMGA1, MRPL12, RARRES2, PHLDA3, S100A13, FBXO2, SPOCK2, MGAT4B, CCT3, DPP7, INF2, PAX2, CD9, MEGF6, DUSP23, RPL12, CLDN7, ITGB8, SPINT2, RHEX, KLK10, C1R, CAPN1, ID4, CCND1, SH3GLB2, CRIM1, IFITM2, ATP6V1B1, CENATAC, PTPRF, LAMC2, PLXNB2, AFDN, CGN, PODXL, IFITM1, RPS14, PDLIM4, RACK1, LAMA5, LETMD1, GRB7, ASS1, EPCAM, CD81, FLII, PPP1R13L, ACSF2, PUF60, RSPO1, MICALL2, ENO1, LGALS3BP, EPHB6, LTC4S, TMEM139, CRISP3, ALDH3A2, CDK5RAP3, GIPC1, REC8, TGM2, TNFAIP2, CDC42EP1, PAX8, RAI1, DOK7, RPL35, CD24, TMEM205, TPRA1, TMEM238, IMPDH2, CYB5A, HLA-DOA, SERPING1, THY1, PATJ, SYNGR2, LIMK2, MECOM, S100A1, CDK10, MRPS2, IGSF9, ITGA3, ELMO3, KCNK15, TRIP6, WDR83OS, COX5B, NPR1, AMOTL2, ATP5MC2, RPL31, PTGS1, NUAK2, MUC1, C6orf132, EXOSC5, KLK11, CHI3L1, ZNF692, ACTN4, VNN1, MDH2, PNPLA2, D2HGDH, SPINT1, BBLN, KLK7, PLEC, MYH14, S100A6, CRIP2, SRRM2, SLC48A1, TMEM125, RBM47, HSBP1L1, CDH1, TFPI2, GREB1, KRT19, TNNT1, LYPD1, RPL37A, BHLHE41, ASRGL1, ARHGAP23, AOPEP, SH2D3A, SCNN1A, ADRA2C, HOXB4, CYC1, WWC1, LRRC41, MMP7, NECTIN2, RPLP0, DMKN, KRT7, NHERF1, CTTN, RBBP8, PLXNB1, LAMB3, ZNF83, C19orf33, HADH, GPAA1, SLC4A11, WFDC2, OSBPL3, TACSTD2, LONRF2, RPS12, CD151, LAPTM4B, DDR1, CCDC146, KLK6, FOLR1, MUC16, SMIM22, RPS10, SEMA3F, DHRS3, YPEL3, THEM6, MEIS1, PTPRU, NT5E, LYPD6B, AGRN, SLPI, SYNE4, PRDX2, CLDN10, IFITM3, SLCO3A1, MAL2, RIPK4, PKM, CFB, PKP4, ITGB4, RPL18A, RPS8, MST1, RPL27A, CBS, DAPL1, RHPN1, MIF, EPS8L2, RAB25, OBP2A, GALE, RHOF, ADGRG1, ELOB, VEGFA, SEL1L3, TST, EDN2, PEMT, CXADR, CELSR2, TTC17, PLCD3, ERBB2, PPL, TNFRSF12A, RPL29, TNIP1, RPL8, KRT18, ZNF395, SLC7A11, EEF1G, GAPDH, TRAP1, KRT17, PAWR, TSPAN3, EMX2, RGL3, CPAMD8, OGT, SLC40A1, DHCR24, RPSA2, ANKRD65, WT1, NUPR1, KRTCAP3, GAS6, PGGHG, RPL18, HS6ST1, CD200, DIAPH1, MSLN, ZFTRAF1, PAEP, PHPT1, PERP, LLGL2, RPL7A, HOXB2, RAPGEF3, MRPS26, TGM1

Column: pcbi.1009228.s009.xlsx-OV_ALL_3066-X6; pcbi.1009228.s009.xlsx-X6-Unnamed_0
Genes (763): TRABD2A, NFAT5, SEC61A1, MRFAP1, RNH1, HMCN1, NR4A1, IRAG1, COL5A1, CTSK, CNP, FLRT2, ECM2, ELK1, TK2, MAN1A1, SPRED1, CBY1, ADGRL2, SMPD1, TMEM168, FKBP14, WFDC1, WWC2, SLC2A10, OAF, COL18A1, PRKD1, HIPK1, GYPC, SH3PXD2A, DAP, HDLBP, GADD45G, FHL2, MMP2, OSBPL1A, STARD13, ITFG1, CTTN, SLC4A4, CDH11, SERPINE1, SNED1, DHRS4L2, MMP11, COL8A1, SMS, COL5A2, KIF5C, SLC38A2, KLHL5, TRO, SCG5, P4HB, ABLIM1, LAPTM4A, ATP2C1, CGGBP1, APOE, TIAL1, FGFR1, LEPROT, NRP2, NSG1, FOSB, TWSG1, SFRP1, PLIN3, SNAI2, PEG3, TPBG, MYO10, PPFIBP1, C1QTNF1, RPS7, BEX3, SBF2, CD276, CTNNAL1, SCARF2, DPYSL2, EFCC1, PTGIS, CCL2, PRDX3, CHSY1, ATP5F1C, HS2ST1, COA8, DENND5B, EID1, CDHR1, CACHD1, P3H2, SERINC5, SVIL, DHRS2, MCFD2, DMXL1, SPRY1, VIM, LAMA2, LAMA4, SLC39A13, TMEM263, MYH9, ARMCX3, IGF2R, COPZ2, EML4, PXDN, CALM3, CALD1, SERPINA5, CAMK2D, TSHZ1, TMEM130, KPNB1, MXRA5, KDELR2, VCL, PALLD, EFEMP2, RBFOX2, SH3GL1, LOXL1, VSNL1, TBC1D2B, DENND2B, PHLDA1, PYCR1, RCN3, LAMC1, RARRES2, GPRASP1, GASK1B, FDXR, ABL1, ENG, MCC, HPF1, GNS, GALNT1, ID3, SPATA20, ZNF827, PDZRN3, UBXN8, IFITM3, TMEM45A, NAXD, SEMA3C, GABARAP, MIMS2, COL6A1, SLC23A2, ARHGAP21, SMTN, ENC1, OLFML3, EGR4, SLC22A17, STT3B, EEF2, RGS4, SH3BGRL, FNDC3B, LAMP1, COL2A1, SGK1, MPDZ, RNASE1, P3H1, MME, GBE1, ATRNL1, ME1, SMARCE1, ZNF275, TBC1D4, KIRREL1, KDSR, PPP2CB, COL1A2, TIMM13, APP, CLTA, ARF4, NUCKS1, DLC1, NFE2L2, ASB3, DDHD1, BMP1, VSTM4, VCAM1, NR2F1, HACD3, PFKM, PBXIP1, SDC2, SLIT2, DCUN1D4, PCSK1N, GSTA4, COL6A3, MAGED2, RHOBTB3, BDH2, CDON, PRRC1, PWWP3B, HEBP1, ADGRA2, COL16A1, GAS6, CNN2, VAPA, PLXDC2, CXCL12, NFE2L3, SRM, RYK, TMEM39A, CASD1, BMPR1B, PLXNC1, HTRA3, TCEAL9, MON2, LAMB2, FGFR1OP2, COG3, PCOLCE, GLI3, GLT8D2, FAM114A1, VCAN, TIMP1, ANTXR2, KCTD12, WIPF3, AAMDC, TSHZ3, SERPINH1, FOXL2, PKDCC, COL12A1, STAR, CREB3L1, NFE2L1, CILP, HTRA1, ERLEC1, SPRY4, TUSC3, PGM1, SGCD, HSD11B1, NID2, DIP2C, LDHB, OSTC, ZCCHC24, PFN2, ABCA9, MGP, ALKAL2, CFI, INTS6L, SRPX, FBXL7, SEC31A, ITPRIP, BICC1, PHACTR2, CHPF2, ANKIB1, FNDC4, HECTD2, F3, NRSN2, LAMB1, BLOC1S6, CKAP4, SHC1, LRP1, MAP4K3, TUBB, ELN, PAM, SIMC1, RBCK1, SYNPO, PHC2, MBNL2, THSD7B, HIC1, FILIP1L, SEC24D, COL14A1, SEPTIN11, VAT1, ANTXR1, GSR, QSOX1, CDK2AP1, LOXL2, CREB3L2, CPE, PSD, GBP3, CNPY2, CYBRD1, CALU, KLHDC8A, BGN, P3H3, TUBB6, LTV1, PARK7, CDK6, STC2, CCND2, CMTM3, TXNDC15, GJA1, TGFBI, PLAGL1, HSPG2, RNF7, ZBTB46, REXO2, SMARCA1, ISOC1, CLEC11A, FKBP10, DUSP6, SCD5, IFI44, TRAM2, NRK, CFH, CPXM1, CNN3, TSPAN9, GPX8, BASP1, EGR1, PCSK6, FHOD3, EXOC4, RUFY3, H6PD, EIF4G3, ACVR1, FXYD6, MLXIP, CLCN5, NREP, SMAD5, ASTN1, NISCH, INSR, GLIPR2, TMEM163, HEG1, EPB41L2, EGR3, ANXA6, PODN, FOXL2NB, PRKAR2B, CHPF, HSPA1A, ANGPTL2, PROS1, MED17, FARP1, VKORC1, MAN1C1, IFI6, LOC728392, TIMP2, ARHGAP18, WNT5A, KLHL4, TSHZ2, PCDH18, KREMEN1, BPNT2, SYNGR1, SIRAL1, ZNF469, ST3GAL4, TOR1AIP2, ZNRF3, RBP1, TSPAN7, DPYSL3, LRRC8A, IGFBP2, KCNIP1, DOCK7, SULF2, SPARC, GNG12, OLFML1, ALPL, CLCN3, WIPI1, PDGFRA, PTK7, CBX5, TCF21, CTHRC1, RBBP4, C1S, PLCD1, CLIP3, RAB31, FSTL1, PDGFRB, MAGED1, IFI44L, CTSO, AEBP1, ANXA5, MEX3B, NR2F2, FERMT2, YAF2, CCDC170, NRXN2, NFIC, EMILIN1, PLPPR4, TTC3, APOD, SFRP4, IGFBP4, RWDD1, CCN2, PHLDB1, EDN3, TSPAN6, IKBIP, DOCK10, COL15A1, PIM1, LTBP3, DKK3, CDC50A, ETV1, AP2M1, HSPA13, TMEM98, COL4A5, MOSMO, RCN1, SKIC3, ZBTB8A, SLC30A5, PLSCR4, GNA11, GAA, LRRN4CL, LAMP5, ACYP2, SRPX2, KCND2, MGARP, SERPINF1, TBX3, JMJD8, CYTH3, RBMS1, DLK1, GPM6A, MATN2, PID1, NCAM1, PIGT, LGALS1, SPON2, ZC3H7B, CTSA, SMOC2, ZNF106, THBS2, REEP6, WASF3, FBLN5, SELENOM, RCN2, GSDME, BMP8A, EMC10, LUM, MRC2, PLA2G12A, WWTR1, AMHR2, SLF2, WSB1, GATM, SCPEP1, LAMA1, TWIST1, PRDX4, SH3D19, GPX7, SCARB2, TMEM233, TMEM230, PSD3, WASL, SEPTIN7, CD63, ATP1B1, TSPAN5, RAD23B, PRKACA, CNRIP1, LIMA1, IFI27L2, DRAM1, IGFBP5, CPED1, CHL1, KCNMA1, ARX, CSGALNACT2, C7, YAP1, IGDCC4, BOD1, FIBIN, GSTT1, TMSB10, RUNX1, FBN1, ANAPC5, MARVELD1, TMEM106B, PPP1CC, MRFAP1L1, ECE1, EEF1A1, USP22, CUEDC2, SEMA7A, ABCA10, COL4A2, RECK, LATS2, RRP15, RPS27L, ARL1, MMP19, MEST, BLVRA, COL6A2, GLG1, ABCA1, C1R, LXN, TPST1, CLDN11, COL4A1, IRF2BPL, STAT2, POGLUT3, LTBP4, BOC, MPZL1, DOCK1, MSRB3, EXT2, GATA6, FHOD1, DTX1, CUL4B, BAMBI, TNFRSF21, TSPAN8, FKBP9, PMP22, PDGFC, FKBP7, CCN1, PDLIM2, COL7A1, PPIB, PDE5A, VLDLR, SEC63, DIPK2A, GOLIM4, UTP14C, PSMA2, PGD, PARVA, ANKRD6, PTGFRN, RBMS3, FN1, ZFYVE21, SERPINE2, CRTAP, LRRC58, SEZ6L2, TIA1, BMP6, CHD9, FAM117B, CNTN1, EPDR1, PLCD3, SEL1L, MTMR11, CCDC80, RGMB, ASPH, CCN4, RARRES1, ZNF117, EVI5, PGAP1, COLEC11, SYT1, KIF1A, PLOD1, PPIC, TCF4, MAST2, BNIP3L, AKAP11, APBB2, SNX1, SLC38A10, EDIL3, LAMC3, BST2, F2R, TCF25, COA5, FKRP, PRTFDC1, KLHL42, BPNT1, HOPX, KDELR3, RHOC, COL1A1, IL6ST, PLS3, COL3A1, ZBTB20, CADPS, RNF24, CYB561A3, LTBP2, LLPH, FRMD6, BCAT1, SLC1A3, KIAA1191, BLTP1, DCBLD2, TMEM35B, P3H4, DCN, PLEKHA5, SLC12A4, TCEAL4, SLC27A6, SKIC8, ZNF532, ARHGAP29, CYP20A1, IBTK, PTPRS, TSPAN4, C5orf24, PLOD2, HOOK3, FRZB, ATXN1, SGCE, ISLR, PDLIM3, BMPR2, CLDN1, PIGK, NME4, RGL1, SOX4, FMOD, WLS, RSU1, SYNPO2, ARID1B, DSEL, ANKRD10, SAT2, CAMSAP2, IGFBP7, CCNG1, HEPH, CTIF, NAP1L1, PGRMC1, NID1, ITGB5, CPZ, SPIN1, PRAG1, MXRA8, TM9SF3, EVA1B, QKI, RARS2, LHFPL2, MYH10, RND3, GNAI1, UBE2Q2, DDB1, TMEM87B, ALDH1A1, FAS, CXCL2, MXRA7, SLC35B4, CTSF, ITPRIPL2, NOTCH2, SIPA1L2, HSP90B1, LGR5, CEP85L, FBLIM1, ADAM9, CCAR2, MTUS1, EGR2, GATA4, THBS1, ITM2B, EXTL2, BAZ2B, IMPACT, UBXN6, FNDC1, ENAH, SLC39A7, TTC8, NDN, PPP3CA, ZMAT3, CUX1

Column: pcbi.1009228.s009.xlsx-OV_ALL_3066-X7; pcbi.1009228.s009.xlsx-X7-Unnamed_0
Genes (209): ITGA8, EDIL3, FRZB, HIPK2, A2M, ESAM, GLUL, RASL12, ZFHX3, PLN, CBX7, TGM2, RHOB, ELL2, HSPB6, MYH11, LIFR, SOD3, STOM, IGFBP4, DES, NPNT, ARID5B, PLS3, ADH1B, IGFBP7, PTEN, PI15, GADD45B, ADAMTS1, CRISPLD2, TNS1, TBX2, TMEM181, PLPP3, PGF, IRAG1, MSRB3, HEYL, FKBP5, NET1, CSPG4, CPE, NIBAN1, COX7A1, GUCY1A1, CSRP2, TBC1D1, TACC1, CAV1, CSRP1, ELN, C11orf96, ATP1A2, CCDC71L, CRYAB, MT2A, SORBS1, AOC3, RBPMS, TINAGL1, ZBTB16, LPP, PPP1CB, FAU, KLF15, ZFAND5, NTRK2, CDKN1A, MYL9, PDGFRB, BGN, RGS5, INPP5A, NFIC, KCNA5, MAP1B, SLIT3, LGALS1, TAGLN, PRELP, MCAM, PTMA, CNN1, SYNPO2, PLPP1, CAV2, NEXN, CAVIN3, HSPB1, AASS, SPEG, FLNA, NR2F2, CPED1, MXI1, ADCY5, PDK4, PDLIM5, MT1A, LTBP1, NOTCH3, CCNI, SORBS2, TPM1, RRAS, LMOD1, C1QTNF1, MGP, SELENOM, CRIM1, MYL6, ANGPTL1, MFAP4, CACNA1H, FHL1, PPP1R12A, EFHD1, PALLD, SPARCL1, MAOA, CLIC4, GJA4, CCDC107, SORT1, IGFBP6, MICAL1, C12orf75, KANK2, FOXC1, ADIRF, ADAMTS4, AKAP1, CAVIN1, TOB2, TMTC1, NID1, IGFBP5, MT1E, MFGE8, TGFB1I1, PTN, ADCY3, PARM1, CLMN, MAP3K20, RPS5, MYLK, TSC22D1, GPX3, MAFB, TLN1, TPM2, NDRG2, EPS8, DSTN, PTP4A3, PRKG1, EPAS1, ZBTB20, NUPR1, PDE5A, CEBPD, DST, PPP1R12B, JADE1, CALD1, SLC7A2, SUSD5, NTRK3, EGR1, PLAC9, LRRC8A, ITGA7, AKAP12, TNS2, FBLIM1, WTIP, ID4, MT1M, DENND3, AEBP1, PDE3A, PPP1R14A, LDAF1, ACTA2, MT1X, KLF9, RCAN2, VIM, ECRG4, SGCA, ADRA2C, SUN2, KCNMB1, CPM, UTRN, ACTB, EBF1, ABI3BP, CSDC2, NR4A1, ACTG2, JAG1, APOLD1, TIMP3, S1PR3, CCDC3, RERG

Column: pcbi.1009228.s009.xlsx-OV_ALL_3066-X8; pcbi.1009228.s009.xlsx-X8-Unnamed_0
Genes (20): SPON1, SIK1, KRT10, RND3, NPAS3, A2M, CFLAR, SELENOM, EWSR1, BAG3, TMBIM6, PLXNB2, EPOR, YBX1, LHX1, UGCG, DIPK1B, MAP1LC3B, MDK, HTRA1

Column: pcbi.1009228.s009.xlsx-OV_ALL_3066-X9; pcbi.1009228.s009.xlsx-X9-Unnamed_0
Genes (774): SLIT2, C1S, PTTG1IP, TMEM98, ATL3, TNFAIP6, SH3GLB1, HSPB8, THY1, MMD, UNC5B, CRISPLD1, EHD2, MGARP, CTHRC1, DSC3, GLT8D1, SLC37A3, COL6A3, FNDC3B, CTTN, TSHZ3, UGGT1, SEC24D, FKBP14, PIM1, GBP1, SFRP2, MFAP5, SERPING1, ISLR, MYC, CRABP2, SCARF2, GALNT1, ARHGAP21, SGCB, CCND2, IFI27L2, TMEM14A, LNPK, PHPT1, MAGED1, GPX8, KIFBP, TWSG1, HOXA5, OGN, PDHX, MMP19, OLFML2B, CLIC4, SRPX, CCN2, CNTN1, TMEM167A, ABI3BP, BMP1, C1QTNF3, PLSCR4, BGN, KREMEN1, SFRP1, MOXD1, MAP4K4, CLEC11A, AAR2, SCG2, NKD2, AFAP1, SPON2, NPTN, TUBA1A, CTSF, EMILIN1, PLAGL1, MFAP4, APOD, ILK, SERPINF1, MT1X, KLF9, DST, CMTM3, HDLBP, VEGFB, PHLDB2, SLC19A2, FLRT2, MEIS3, HSPA1A, IGF1, APOL1, ALDH2, WNT4, SELENOF, COLEC12, KANK2, GLG1, TNC, CNN2, GLI3, RAI14, TMEM263, MMP2, PTGIS, CAV1, PPIC, FKBP9, COL12A1, PODN, NREP, GAS7, NFYB, VGLL3, GAS6, EFEMP1, COL10A1, MT2A, GPNMB, ADAMTS9, SMOC2, TUBB, CADM3, GLIPR1, CCN1, SEC61G, DKK3, NFKBIZ, TCEAL9, TMED9, MORC4, LXN, IFITM3, AEBP1, CFI, FSCN1, FZD1, ADGRL2, IL1R1, NFATC2, PDLIM4, MCFD2, SSR3, FLNC, SEC13, PALM, FNDC1, EGFL6, SETD7, CD99, DIP2C, EGR1, MRTFA, COL3A1, ACTB, PODNL1, RNASE4, SLITRK4, TIMP2, MRC2, S100A10, GOLT1B, PAPLN, CHN1, TMEM119, APCDD1, CDK14, COL8A1, MYO1B, ITPRIPL2, PRNP, C7, RAB32, PHC2, SSPN, ITGB5, CDH11, GAS1, THBS2, FBLN2, SNAP25, ADAM12, PDGFRA, CAVIN1, PAM, SNAI2, RASSF8, F3, FIBIN, HSPA5, FERMT2, SERPINH1, PXDC1, IGFBP2, TRAM2, FGF7, LOXL2, UAP1, PCDH7, TWIST1, IL6ST, POSTN, SEMA3D, MGP, SCARB2, TNFRSF21, ITGA11, PLXDC2, ANGPTL2, RCAN1, ACTA2, GPRC5A, ID3, ANGPTL4, TSHZ2, CERCAM, GJB2, TENM3, SEC61B, SEC31A, PXDN, GALNT2, LGALS3BP, SH3GL1, GMFB, SLC22A17, FAS, VCAM1, CACNA2D1, NAV1, SH3PXD2A, SFRP4, RAB31, NT5E, TMEM248, MYH10, PLIN3, SUCO, LRP1, HCFC1R1, FAM180A, EVA1B, SSR2, TXLNA, SLC2A10, SGK1, CFB, TMEM176A, CCDC71L, PROCR, TRIQK, AXIN2, AMOTL2, CLDN1, CPE, CNRIP1, LIMA1, GOLM1, NRP2, SVIL, IGFL2, SDC1, SH3D19, ANOS1, PLPP1, HSPG2, MID1, LRRC17, GOPC, CPZ, ACTG2, EPYC, WNT5A, SLC39A14, CHST15, SLIT3, TSC22D2, ITGAV, RAB23, LPAR1, F2R, USP22, UGDH, LRRC59, LOXL1, CD248, VCAN, SLC12A8, FOS, CD151, TMEM200A, C3, FBLN1, TNFRSF12A, MXRA5, RAB14, ARL2BP, COL8A2, TMEM45A, CHST14, SLC44A1, VAT1, CCN4, GASK1B, RGS16, COL16A1, TRAM1, MPZL1, FAM20C, ANXA2, YIPF5, PLOD1, BIVM, FAM20B, OST4, BEX3, MXRA8, PAPPA, ADRA2A, CHPF, ERAP2, PYCR1, IGFBP7, CEMIP, CA12, RARRES1, GLT8D2, TXNDC15, HEG1, MRPS10, ZDHHC16, RBFOX2, FAM3C, RAPH1, HNMT, BST1, MN1, MYDGF, QSOX1, RNH1, MICAL2, KIF26B, NAMPT, COL6A1, KCTD10, PPIB, LAPTM4A, SMCO4, LTBR, CAPZB, ADH1B, CXCL12, MGST1, NUCB2, PALLD, TIMP3, GALNT15, PHLDA1, NFIC, IFITM2, STEAP2, KDELR2, TDO2, LAMB1, SOD2, CTSO, PTGFRN, COL24A1, MAPK6, OMD, PTK7, MSRB3, GPC3, C2, ASPH, GOLIM4, C1QTNF6, ALDH1A2, ANXA5, ADGRD1, IGFBP4, CCDC80, HAS1, TMBIM4, ECM2, LOX, DLC1, IRAG1, ARL1, SEPTIN10, FRMD6, CCL2, RCN3, LRRN4CL, MMP11, SVEP1, TGFBI, EIF4E2, GFPT2, SSR1, C5orf15, NID2, JCAD, ALDH1A1, IKBIP, NCKAP1, RABAC1, GGT5, ARF4, LRRC15, RHOU, LHFPL2, LOXL4, SAMD4A, CKAP4, TNFSF13B, ALDH1A3, FGFR1, OLFML1, CABLES1, FBLN5, SH3PXD2B, IGFBP3, SLC20A1, CHI3L1, ZFHX4, HTRA3, PAPSS2, TFPI2, SLC16A2, ADAM33, WBP4, CILP, SPATS2L, OSR1, FGF1, PDPN, ADAM9, HTRA1, BCHE, TCF4, PLS3, KLF6, POGLUT3, EMP1, MT1E, CLDN11, CYP1B1, PIEZO2, FKBP11, SEPTIN11, ENAH, ERRFI1, PGRMC1, A1BG, SGCE, HEBP1, ASPN, ANGPTL1, GCNT1, NNMT, VSNL1, ZNF281, PRKD1, PRRX1, CYP27A1, HS2ST1, LUM, P4HB, TPM2, OSTC, CYB5R3, AHR, CTIF, SEC63, DUSP1, NEXN, BMP4, LTBP3, IFIT1, MT1M, PDLIM5, PDLIM2, SPOCK1, PLAT, CLMP, PDGFRB, RRAS, FZD7, SSC5D, NXN, DCN, TAGLN, NUAK1, FKBP10, AOX1, ZFPM2, SEZ6L2, CYTH3, GNG12, FILIP1L, PGM1, CST3, SLC43A3, SPRED1, DAD1, PMP22, GTF2F1, ADAMTS16, SMIM3, KCNMA1, MT1F, RUNX1, GATA6, THBS1, GXYLT2, TSPAN9, FAP, SORCS2, ABL2, NDN, NR2F1, CDC42EP1, RNF144A, SURF4, LAMP5, MAN1A1, SLC35F5, MSANTD3, VKORC1, ACTG1, COL11A1, TPM1, BOC, GPC1, COLGALT1, FAM114A1, P4HA2, MBNL2, TMEM176B, LZTR1, MYADM, RGS4, RTL8C, WEE1, PTGS2, TMEM158, BICC1, MYO1C, FHL3, CNIH1, COL6A2, RGCC, TMEM14C, APBB2, LTBP2, AP2M1, HIC1, LMAN1, TGFB3, HEPH, IGFBP6, SEC23A, DPYSL2, CUL7, TUBB3, WBP1L, LATS2, ZNF521, PRELP, SOCS5, SNX3, CXCL14, TUBB2A, B3GNT9, CALU, SLC39A13, EPSTI1, CXCL6, MEST, EFEMP2, TPBG, TSPAN4, LHFPL6, PDGFRL, NOTCH2, S100A16, RBMS1, COPZ2, PTGDS, ZCCHC24, SULF1, MRGPRF, MEDAG, RCN1, RARRES2, BCAR1, RAMP1, SUGCT, P3H1, RRBP1, EFNA5, FMOD, NEK7, GEM, PLOD2, SERPINE2, MARCKS, CXCL2, MYO1D, CAVIN3, PDLIM3, KDELR3, HSD11B1, SLC16A1, OSMR, B4GALT1, ANTXR2, TLN2, TSKU, CLTB, CALB2, CRISPLD2, COL5A1, REXO2, ROR1, FEZ1, MINDY2, TPM4, PKDCC, ANTXR1, ACAA2, CREB3L1, ARL3, CYBRD1, PDLIM7, CTSK, C1R, DSE, COL1A2, ZNF469, GPX7, ACLY, CDK2AP1, ADAMTS2, TCEAL4, LMCD1, CHSY1, CD63, MEIS2, P3H4, ROR2, DAP, MORF4L1, SELENOM, CALD1, SELENOP, LGALS1, SPARC, COL1A1, SELENOS, PAMR1, PKD2, ETV1, LAMA4, GLIS2, SPARCL1, TUBB6, ACTN1, ELN, BASP1, FSTL3, BNC2, ITGBL1, PHLDB1, HEXB, HMCN1, IL6, IER3, MARVELD1, NPNT, TIMP1, TMT1A, FSTL1, SLC25A43, SERPINF2, COL5A2, RHOC, PLAU, FN1, UBXN6, FBXL7, LIF, FBXO32, UBTD2, ACKR3, DAB2, RGL1, PSMB5, RTN4, CFH, TXNDC11, STEAP1, SEMA3C, ANKRD13C, LSAMP, PCSK5, BACE1, P3H3, DESI2, ENPP1, EID1, FAM20A, FBN1, TGFB1I1, PARVA, COBLL1, CEBPB, HOPX, CNN3, DPYSL3, ADGRA2, DRAM1, TNFRSF19, SRPX2, GJA1, SHC1, RAB2A, FNDC4, SMPD1, RPS27L, CD276, ERLEC1, AXL, ASAP3, CPNE8, COL14A1, OSR2, TM2D2, RAB11FIP5, ACSL4, CILP2, CPXM1, TMEM47, PTGER3, TM4SF1, ISM1, KCNE4, TMED3, RIN2, SERPINE1, ESD, KIRREL1, TUBA1C, TPST1, INMT, PRDX4, ZEB1, VIM, RUNX2, SYNPO, OLFML3, PDGFD, PCOLCE, PDZRN3, ITGA5, LEPROT, PDGFC, SIRPA, INHBA, VCL, DCBLD2, PRSS23

Column: pcbi.1009228.s009.xlsx-OV_ALL_3066-X10; pcbi.1009228.s009.xlsx-X10-Unnamed_0
Genes (118): MOB3B, NDRG2, GSTM3, ABLIM1, ITM2A, EFHD1, OGN, RPS25, GATM, RNASE4, KLF15, TCEAL9, RPS9, ADAMTS1, GSTM5, CEBPD, RPL11, NR2F2, C11orf96, VIM, KLHDC8A, SERPINF1, LRP1, PDGFD, RPL15, ANGPTL1, EGR1, ZBTB20, RPS4X, RASSF8, INSR, RBP1, SERPING1, AKAP12, FHL2, RPL9, PWWP3B, RACK1, DCN, NCAM1, PDGFRA, LGALS1, BST2, RPL30, STAR, RPS8, PODN, MAP3K20, FOXO1, TGFBR3, RPL37, CALD1, PLIN5, RPL8, PEG3, MCC, OSR2, WFIKKN2, RPS16, MAMDC2, F3, RPS11, CCN5, RPS6, RPS15, RPL13, RARRES2, AASS, GREB1, BEX3, RPL31, FOXN3, GATA4, HSPB6, RPL37A, SELENOP, RPLP1, TCEAL4, TSPYL2, EEF2, IGFBP5, SERPINA3, ZBTB16, RPS5, DIRAS3, LONRF2, TCF21, RPL24, WFS1, RPL7A, RPS3, TCEAL3, SLC7A2, RHOBTB3, ALDH1A1, PRELP, FOXL2, RPL5, FXYD6, C12orf57, TIMP2, ST13, PROK1, RPL23, RPS27, C4BPB, RPL36, DLK1, CIRBP, ITM2B, RPL34, RPL3, CD22, RPL18, APOE, PSD3, MFAP4, PRPS2
